Paper: PMC3413790
Source: Rummagene, which extracts columns of genes from supplementary tables. Genes are given as human symbols even where the study used another organism, and not in the table's order.

Column: v1.xml-TABLE_1-Unnamed_0
Genes (17): DROSHA, ADAMTS1, CDS1, SERPINI1, DDIT4, ARL15, PDE1C, AIF1L, CLTCL1, BCL7A, GRB14, EPCAM, IGSF6, TJP3, SPINT2, APOC2, F2RL1

Column: v1.xml-TABLE_2-Unnamed_0
Genes (19): APPL1, CRYBA4, STYX, ZEB1, CAV1, DMD, MAPRE1, SLC25A15, NXT2, CDC50A, NSF, NLRP1, MPP4, VMA21, ACADM, GJA1, MZT1, CMTM6, SLC4A8
